Paper: PMC2834349
Gene lists read by software from the paper's tables and supplementary files (Rummagene). Names were converted to human gene symbols, whatever the organism studied; row order is not kept.

Column: mp200992a.nxml--Unnamed_0
Caption: relative reduction in HAM-D21 score after controlling for age, gender and baseline HAM-D21 score (**Table 6**)  Haplotypes associated with relative reduction of HAM-D21 score after 8-week antidepressant treatmentSLC6A3ABCB1NTRK2SLC6A2SLC6A4
Genes (5): SLC6A3 CREB1 ABCB1 NTRK2 SLC6A4

Column: mp200992a.nxml--Gene
Genes (5): SLC6A2 SLC6A4 NTRK2 ABCB1 SLC6A3
